Gene lists read by software from the paper's tables and supplementary files (Rummagene). Names were converted to human gene symbols, whatever the organism studied; row order is not kept.

Genes (263): EGFR, MAPK8IP2, LAMA1, TMEM245, SH3PXD2A, CSNK2B, GRHL3, PRKAG2, MAP3K8, CD244, CD48, RET, ADSL, CLNK, APLNR, PHGDH, STAR, HCK, ITGB2, ALPK2, NPR2, MECOM, CYP19A1, PAM, LPAR2, PSD, NHS, CCR6, WWC2, STOML3, CALM1, IL6, PRKCI, IDS, VIPR1, NR4A3, KCNT2, RIPK2, CFLAR, CKS2, DCSTAMP, SELENOS, CA5A, CD96, AKAP1, MAP6, SSRP1, ARHGEF6, PHIP, MADD, PPP1R14B, KMT2A, SOAT1, SPEG, EDNRB, LIMK1, EVL, IL1B, NPL, MUC16, SSTR1, RHOA, CRYGC, AKT2, ZMYND10, EPB41, CDKN2B, AURKA, CCL17, EPHA1, AMHR2, NEUROD1, ARHGAP32, TERT, SPEN, PTPRC, MATK, COIL, FMN1, UHMK1, TMEM11, MARK2, ARAF, CCL2, TRIT1, BEAN1, OPRK1, AURKB, NAPA, LATS1, SACS, PAK3, COPS2, AGTR1, SELENOO, BRD3, LARGE1, NMUR1, SRMS, PPRC1, GIT2, CEL, CARD18, GPR88, SKP1, PLPPR4, TAF1, PDCL, DTYMK, ITCH, STK16, EIF2AK3, PAK5, MUSK, FASTK, PRKX, NODAL, KCNIP3, BEST1, DNPH1, FCGR1A, FOXD3, CASK, TRIO, GUCY2C, WIPF2, RPS6KA3, MAS1, CAT, TAF8, BCR, RNF34, KALRN, LITAF, IL19, AIFM2, TRRAP, PNMA2, PRKCSH, ALOX5AP, PRKAR1A, CNOT9, CRHR1, CARD8, RIPK3, WDHD1, GART, ADAM12, REST, GZMB, EDN3, SST, SCGN, RPS4X, CD8A, TNFRSF11A, FPR1, PTK7, CAPS, FATE1, ESR1, POMC, CKB, MCHR1, CXCR3, GNRH1, TYROBP, SUCLA2, MAP3K1, BBC3, MARK3, C2, CFC1, CDKN2A, PIR, ADRA2A, MARK4, RXFP2, F2, GIP, IDO1, AKT3, CDKN3, CBY1, UTS2R, DRD1, CCL23, FZD10, SUMO1, GPER1, CAST, RNF40, CLMP, CCR4, HLA-DRB1, BHLHE22, WNK4, CASD1, AKAP9, IFI27, CSF1R, F2RL2, GPR180, FBN1, MIB1, FOXM1, PIGS, HEXA, STK3, ERAS, HRH2, TSLIG1, PHLPP1, OPRM1, RHBDL1, CXCL8, EIF2AK1, SSTR3, ALB, SSTR2, AKR1B10, TMEM54, ADRB2, TNFRSF10B, APEX1, RARA, PTK2, HRH1, ADGRL3, CYP2B6, GNAS, CYTH1, PRDX2, NPR1, BLOC1S4, CXCL12, MTOR, IMPACT, GPR132, DDR1, CHL1, VWA1, CAMP, IL4, CEBPA, MED28, GCG, MARK1, CCR8, WASF1, CD3E, STK32C, CXCL9, OPRD1, PROS1, P4HTM, SLC33A1, DDX53, NLN, STAP2, TRAP, COX8A, DECR1
Column: 1471-2164-8-461-S4.xls-Sheet1-Excluded_Terms
Caption: thesaurus updated last on 12/30/2003 was used for all experiments presented (Additional File 3). 51**4**  Additional file 4Excluded Terms. Excel spreadsheet of terms excluded from search due to ambiguity or limited associated information  Click here for file

Paper: PMC2244637
